Paper: PMC4721070
Gene lists read by software from the paper's tables and supplementary files (Rummagene). Names were converted to human gene symbols, whatever the organism studied; row order is not kept.

Column: 13148_2016_172_MOESM4_ESM.xlsx-Sheet1-Unnamed_2
Genes (6): RAB11FIP3, SDR39U1, U2AF1, COX7C, MIB1, PPP1R16B
